Source: Rummagene, which extracts columns of genes from supplementary tables. Genes are given as human symbols even where the study used another organism, and not in the table's order.

Genes (5): ABI1 ABI2 BRK1 CYFIP1 NCKAP1
Column: mmc4.xlsx-Table_S1-Gene_names

Genes (10): ABI1 ABL2 BRK1 CYFIP1 NCKAP1 WASF1 WASF2 WASF3 WASL WIPF2
Column: mmc4.xlsx-Table_S1-Unnamed_6

Genes (290): ABI1 ABI2 ABL2 ADCY10 AHNAK ALB APEX1 ARHGEF7 ARMC1 ATP5F1A ATP5MF BAIAP2 BAIAP2L1 BRK1 BTF3 C11orf98 C6orf132 CALML5 CAPRIN1 CASKIN2 CCDC124 CCDC141 CCT3 CCT4 CCT6B CCT7 CFL1 CLUH CNBP COA7 CORO1C COXFA4 CROCC CSRP1 CTNNA1 CTNNA2 CTNND1 CUL7 CYFIP1 CYFIP2 DARS2 DCD DDX1 DDX17 DDX5 DDX6 DHX30 DLG5 DSC1 DSG1 DSP EEF1B2 EEF1D EEF1G EEF2 EIF2S1 EIF2S2 EIF3A EIF3B EIF3F EIF3G EIF3J EIF3L EIF4G1 EIF4G2 EIF4H EIF5B ENAH ENO1 EPS8 EPS8L1 EXOC7 FAU FEN1 FLG2 FNBP1L FUS FYRD1 G3BP1 GAPDH GCC2 GLUL H4C1 HBA1 HDLBP HIGD1A HNRNPA0 HNRNPA2B1 HNRNPD HNRNPF HNRNPK HNRNPM HNRNPU HOMER1 HOMER3 HSPA5 HSPA8 HSPA9 HSPD1 IVNS1ABP JUP KCTD5 KIF11 KIF20B KNSTRN KPNA2 KPRP KRT1 KRT10 KRT14 KRT16 KRT17 KRT2 KRT31 KRT32 KRT33A KRT33B KRT34 KRT35 KRT36 KRT5 KRT73 KRT75 KRT78 KRT81 KRT82 KRT83 KRT85 KRT86 KRT9 KRTAP24-1 KRTAP3-1 KRTAP3-2 KRTAP3-3 KYAT3 LAMC2 LASP1 LGALS1 LMNA LRPPRC LRRC59 LUC7L2 MAP3K6 MAP4 MECR MRPS31 MRPS9 MTREX N4BP3 NACA NARS1 NAV1 NCK1 NCK2 NCKAP1 NHS NHSL1 NHSL3 NPAS1 NPM1 NUCLEOLIN PA2G4 PARP1 PCM1 PDAP1 PKM PPIB PPP1CB PPP2R1A PPP2R5C PPP2R5E PRDX1 PRPS1 PRPS2 PRPSAP1 PRPSAP2 PTBP1 RACK1 RAN RAPH1 RBM3 RCC2 RPL10 RPL10A RPL11 RPL12 RPL13 RPL14 RPL15 RPL17 RPL18 RPL18A RPL19 RPL21 RPL22 RPL22L1 RPL23 RPL23A RPL24 RPL27 RPL27A RPL28 RPL3 RPL30 RPL31 RPL32 RPL34 RPL35 RPL36 RPL37A RPL38 RPL4 RPL5 RPL6 RPL7 RPL7A RPL8 RPL9 RPLP1 RPLP2 RPS11 RPS12 RPS13 RPS14 RPS15A RPS16 RPS17 RPS18 RPS19 RPS2 RPS20 RPS23 RPS24 RPS25 RPS26 RPS28 RPS3 RPS3A RPS4X RPS5 RPS6 RPS7 RPS8 RPS9 RTRAF S100A10 S100A16 S100A7 S100A8 S100A9 SASS6 SCYL2 SELE SERBP1 SLC25A5 SLC25A6 SLMAP SNAPIN SPAG5 SQOR SRP14 SRP9 SRSF1 SSRP1 STK38 SUB1 SUPT16H SYNCRIP TBC1D2B TRIM32 TTN TUBA1B TUBA1C TUBA4A TUFM TXN U2AF2 UBAP2L VASP VDAC2 WASF1 WASF2 WASF3 WASHC3 WASL WDR77 WIPF2 XRCC5 XRCC6 ZNF106
Column: mmc5.xlsx-proteinGroups-Gene_names

Genes (24): ABI1 ABL2 BRK1 C6orf132 COA7 CYFIP1 CYFIP2 DLG5 EPS8 EPS8L1 HNRNPA0 NCK2 NCKAP1 PRPSAP2 RCC2 SASS6 SLMAP SPAG5 U2AF2 WASF1 WASF2 WASF3 WASL WIPF2
Column: mmc5.xlsx-data_Table_S2-Gene_names

Paper: PMC13578402
